Paper: PMC12701618
Gene lists read by software from the paper's tables and supplementary files (Rummagene). Names were converted to human gene symbols, whatever the organism studied; row order is not kept.

Column: v1.xml-Table_2-Gene_name
Genes (14): HAND1 DLX5 ADAMTS18 GABRP TFAP2C MSX2 BMP4 AXIN2 SESN3 CLDN10 GATA3 ID2 TFAP2A ISL1
